Paper: PMC6510728
Source: Rummagene, which extracts columns of genes from supplementary tables. Genes are given as human symbols even where the study used another organism, and not in the table's order.

Column: 41598_2019_43760_MOESM1_ESM.xls-Tabelle1-Unnamed_2
Caption: active pyrazolo-triazine derivative as a selective inhibitor of CDK7. This compound was designated as Q**S1**  Table S1
Genes (230): PRKCA, CAMK2A, PDGFRB, ERBB2, MARK4, RPS6KA2, PI4K2B, MAP3K11, MAPK8, DYRK1A, RPS6KA6, ABL2, CHEK2, MKNK2, STK25, MYLK, NUAK1, BMX, LYN, MAP2K7, MAP3K5, MAP3K2, GRK5, GRK6, ROCK1, MYLK2, HASPIN, MAP3K1, CAMKK2, MKNK1, STK24, NEK1, PI4KB, GRK2, MAPKAPK2, LTK, PKMYT1, VRK2, PASK, RPS6KA1, RPS6KA4, CAMK2B, STK17A, PRKD2, HIPK1, PIK3C2G, CAMK2D, VRK1, PAK6, CLK4, EPHA5, PBK, PIM1, BLK, PIP5K1C, CAMK1D, WNK2, TSSK1B, PRKG2, DYRK4, ZAP70, MATK, CLK1, PHKG1, MAPK1, EPHA8, MARK1, TYK2, BRSK1, EPHA1, TXK, MAP4K5, SRMS, EIF2AK3, TLK1, SRPK3, PAK1, MUSK, LIMK2, PIK3CG, HCK, SGK3, PRKG1, DMPK, MARK2, TSSK2, NEK4, CAMKK1, CDC42BPA, NEK11, SRPK1, DAPK3, ROCK2, CHUK, SLK, EPHB1, HIPK3, PAK3, GRK4, PRKCG, NEK2, TNK1, MAPK9, PAK4, WEE1, MYLK3, MAPKAPK5, EPHA4, DYRK2, CLK3, PKN3, RPS6KB1, GRK3, FRK, TTK, PIM2, MELK, SGK1, TTBK2, MAP3K10, BRSK2, NEK7, EPHA2, FER, RPS6KA3, FES, PTK2B, NLK, MARK3, ROS1, IKBKE, CAMK2G, MAPK15, EPHB3, GRK7, PLK1, MAP3K3, TYRO3, PIK3C2B, PDK1, MST1R, CLK2, STK26, BUB1B, CAMK4, ITK, EIF2AK1, DAPK1, TTBK1, STK16, IRAK1, ERBB4, DSTYK, PI4K2A, NEK3, PKN2, TBK1, CHEK1, MAP3K9, PLK2, SIK3, EPHB2, CDC42BPB, EPHA7, TEC, PAK5, MAP2K2, TAOK2, PRKX, SIK2, MAP4K2, PIK3C3, RPS6KB2, DYRK3, MAP2K4, PIP5K1A, MAP3K21, MAP4K4, DCLK2, NUAK2, TAOK3, DAPK2, STK3, MAPK7, PHKG2, MAPK10, EEF2K, EPHA3, MAP3K20, MAP2K5, RIPK2, PTK6, MAPK3, EIF2AK2, BTK, EPHA6, PLK4, MAPKAPK3, PIM3, NEK6, TLK2, FGR, AXL, RPS6KA5, IKBKB, WNK3, CSK, STK39, JAK3, MINK1, PLK3, MST1, DYRK1B, WNK1, HIPK4, LCK, SGK2, TNK2, EPHB4, MERTK, LIMK1, NEK9, JAK2, HIPK2, SRPK2, PAK2, SIK1, PIK3C2A, STK33, BMPR1A
